Paper: PMC11079159
Source: Rummagene, which extracts columns of genes from supplementary tables. Genes are given as human symbols even where the study used another organism, and not in the table's order.

Column: AME2-7-166-s005.docx-0-RNA
Genes (20): CBR3, CCR2, CD36, CIDEA, GAPDH, GCLC, GCLM, GPX3, GSTM3, HILPDA, MCM2, MCM4, MCM6, MOGAT1, MOGAT2, PF4, PLIN1, PLIN2, PLIN3, PLIN5
